Paper: PMC8191012
Gene lists read by software from the paper's tables and supplementary files (Rummagene). Names were converted to human gene symbols, whatever the organism studied; row order is not kept.

Column: 12864_2021_7740_MOESM1_ESM.docx-5-Symbol
Caption: E21 (11.17 ± 0.87 μm) was significantly larger (P < 0.01) than E19 (Figure S**1A**)  Additional file 1:Table S1. Sequencing data quality control. Table S2. Statistics of clean reads at 4 different time points of chicken muscle embryo. Table S3. Comparison of reference area statistics. Table S4. Reference genome alignment. Table S5. Primer sequencing in this study. Table S6.The expression of 32 key genes. Figure S1.Muscle fiber area and diameter statistics Figure S2.Gene coverage of different samples. Figure S3. Sample randomness distribution
Genes (29): CKMT2 CKAP2 CCDC92B ACACB RAD54B BRCA1 HSPB7 PNPLA2 SLC25A4 DCLK3 SLC25A12 CLSTN2 STMN1 PHKA1 LRRC30 ASB4 UNG CHDH VASH2 FKBP5 PODXL2 PHOSPHO1 CLCN1 CDK1 MYLK2 TUBAL3 COQ8A KNL1 PFKFB4
